Paper: PMC10827271 (part 3 of 3)
Gene lists read by software from the paper's tables and supplementary files (Rummagene). Names were converted to human gene symbols, whatever the organism studied; row order is not kept.

Column: media-3.xlsx-Table_S10_fibroblasts_DEGs-Table_S10_DEGs_in_patient_fibroblasts
Genes (122): ABCA7, ADAMTS15, ADAMTSL4, ADD2, AFF3, ALDH1A3, APOL1, APOL3, ARSI, ATP6V0A1, C1orf198, CAMK2A, CARMIL2, CCN2, CDCA4, CDCA7, CDH6, CGB3, CGB5, CHRNA5, CMBL, CSF1, CTPS1, CXCL8, DAPK1, DHX58, DIRAS3, EDIL3, EDNRB, ELFN1, ELFN2, EPHB1, ERFE, FBXO32, FGD4, FHDC1, FLVCR2, FRMPD3, FRY, GPX3, GREB1L, GRIK2, GSTM1, GYG2, HAPLN1, HAPLN3, HIP1, HIPK2, IFIT1, IGFBP5, IGFBP7, IGFN1, IL6, IQCN, IRAG1, KCNA7, KCNJ15, KLHL17, KRT19, LHB, LIMS2, LRRC4, MFGE8, MGST2, MICAL2, MKX, MMP1, MMP16, MMP3, MOSPD2, NBEA, NFATC4, NGEF, NPTX2, NUDT14, OMD, PALM, PCDHB16, PCDHGA4, PCDHGB2, PCSK1, PDCD1LG2, PGF, PI16, PLAAT3, PLAUR, PLEK2, PLXND1, PODN, PPP1R14A, PROB1, PRPS1, PRUNE2, RASSF2, RBPMS, RGS4, SAXO2, SAXO3, SCN9A, SEMA5A, SERPINE1, SHC3, SIX2, SLC27A3, SLC40A1, SLC7A8, SLFN13, SMAP2, SMOC1, SORT1, SPHK1, SYNPO, TGM2, TIMM21, TLR3, TRIM22, UBA7, WFDC1, WWC1, ZFPM2, ZNF365, ZNF711

Column: media-3.xlsx-Table_S10_fibroblasts_DEGs-Unnamed_1
Genes (121): ABCA7, ADAMTS15, ADAMTSL4, ADD2, AFF3, ALDH1A3, APOL1, APOL3, ARSI, ATP6V0A1, C1orf198, CAMK2A, CARMIL2, CCN2, CDCA4, CDCA7, CDH6, CGB3, CGB5, CHRNA5, CMBL, CSF1, CTPS1, CXCL8, DAPK1, DHX58, DIRAS3, EDIL3, EDNRB, ELFN1, ELFN2, EPHB1, ERFE, FBXO32, FGD4, FHDC1, FLVCR2, FRMPD3, FRY, GPX3, GREB1L, GRIK2, GSTM1, GYG2, HAPLN1, HAPLN3, HIP1, HIPK2, IFIT1, IGFBP5, IGFBP7, IGFN1, IL6, IQCN, IRAG1, KCNA7, KCNJ15, KLHL17, KRT19, LHB, LIMS2, LRRC4, MFGE8, MGST2, MICAL2, MKX, MMP1, MMP16, MMP3, MOSPD2, NBEA, NFATC4, NGEF, NPTX2, NUDT14, OMD, PALM, PCDHB16, PCDHGA4, PCDHGB2, PCSK1, PDCD1LG2, PGF, PI16, PLAAT3, PLAUR, PLEK2, PLXND1, PODN, PPP1R14A, PROB1, PRPS1, PRUNE2, RASSF2, RBPMS, RGS4, SAXO2, SCN9A, SEMA5A, SERPINE1, SHC3, SIX2, SLC27A3, SLC40A1, SLC7A8, SLFN13, SMAP2, SMOC1, SORT1, SPHK1, SYNPO, TGM2, TIMM21, TLR3, TRIM22, UBA7, WFDC1, WWC1, ZFPM2, ZNF365, ZNF711
